Gene lists read by software from the paper's tables and supplementary files (Rummagene). Names were converted to human gene symbols, whatever the organism studied; row order is not kept.

Genes (184): ACTB ACTG1 ACTN1 ACTN4 AKT3 ALB ALDH2 ALDOA APAF1 APOA1 ARAF ARNT ATF1 ATF2 ATF5 BCAP31 BID BIRC2 BRAF BRD4 C3 CALM2 CALM3 CANX CASP1 CASP10 CASP6 CASP7 CAV1 CCND2 CD40 CDC37 CDH1 CDK4 CDK6 CDKN1B CEBPB CEBPG CFLAR CHEK2 COL7A1 CP CREBBP CRKL CSF1R CSK DDIT3 DIABLO DNAJA3 EGF ELANE EP300 ERBB2 ERBB3 ERBB4 ESR2 ESRRA ETS1 F7 F9 FADD FGFR1 FLNA FLNB FN1 FOSL1 FOSL2 FYN GAPDH GLUD1 GRB2 GRN GSK3B HBA2 HIF1A HMGB2 HNF4A HNRNPU HRAS HSPA8 IGF1R IGFBP4 IGFBP5 IL1B IL1R1 IL2RG IL4R IL6R IL6ST IQGAP1 JAK1 JAK3 JUNB JUND KHDRBS1 KLF10 KLF11 KRAS LAMA5 LAMC1 LCK LRP1 MAP2K1 MAP2K4 MAP3K3 MAP3K8 MAPK1 MAPK10 MAPK9 MAPKAPK2 MAPKAPK5 MMP2 MTOR MYC MYH10 NCOA1 NCOA2 NCOA3 NFE2L1 NFKB2 NFKBIA NFKBIB NR1H3 NR4A1 NTF3 NUCLEOLIN PDGFRA PDGFRB PDIA4 PDPK1 PFKL PIK3R1 PKM PLEC PLK1 PRKACA PRKCA PRKCD PSMA5 PTK2 PTK2B PTPN11 PTPN12 PTPRC RAF1 RARA RARB RB1 REL RHOA RIPK1 RIPK2 RXRA RXRG SERPIND1 SERPING1 SMAD3 SMAD4 SOCS3 SPTBN1 STAT1 STAT5A STAT5B STK11 TAB2 TBP TCF3 TGFBR2 TLR1 TNFRSF10A TNFRSF1A TNFSF10 TOP1 TRADD TRIB3 TRIO TTR TYK2 UBE2K UBTF VDR VTN YWHAQ YY1
Column: pone.0058895.s008.doc-0-Gene
Caption: **Table S3**  Results of gene prioritization: the top ranked candidate genes prioritized for NAFLD. (DOC)  Click here for additional data file

Genes (186): ACTB ACTG1 ACTN1 ACTN4 AKT3 ALB ALDH2 ALDOA APAF1 APOA1 ARAF ARNT ATF1 ATF2 ATF5 BCAP31 BID BIRC2 BRAF BRD4 C3 CALM2 CANX CASP1 CASP10 CASP6 CASP7 CAV1 CCL5 CCND2 CD40 CDC37 CDH1 CDK4 CDK6 CDKN1B CEBPB CEBPG CFLAR CHEK2 COL7A1 CP CREBBP CRKL CSF1R CSK DDIT3 DIABLO DNAJA3 EGF ELANE EP300 ERBB2 ERBB3 ERBB4 ESR2 ESRRA ETS1 F7 F9 FADD FGFR1 FLNA FLNB FN1 FOSL1 FOSL2 FYN GAPDH GRB2 GRN GSK3B GTF2I HBA2 HIF1A HMGB2 HNF4A HNRNPU HRAS HSPA8 IGF1R IGFBP4 IGFBP5 IKBKG IL1B IL1R1 IL2RG IL4R IL6R IL6ST IQGAP1 JAK1 JUNB JUND KHDRBS1 KLF10 KLF11 KRAS LAMA5 LAMC1 LCK LRP1 LYN MAP2K1 MAP2K4 MAP3K3 MAP3K8 MAPK1 MAPK10 MAPK9 MAPKAPK2 MAPKAPK5 MMP2 MTOR MYC MYH10 NCOA1 NCOA2 NCOA3 NFE2L1 NFKB2 NFKBIA NFKBIB NR1H3 NR4A1 NTF3 NUCLEOLIN PDGFRA PDGFRB PDIA4 PDPK1 PFKL PIK3R1 PKM PLEC PLK1 PRKACA PRKCA PRKCD PRKDC PSMA5 PTK2 PTK2B PTPN11 PTPN12 PTPRC RAF1 RARA RARB RB1 REL RHOA RIPK1 RIPK2 RXRA RXRG SERPIND1 SERPING1 SMAD3 SMAD4 SOCS3 SPTBN1 STAT1 STAT5A STAT5B STK11 TAB2 TBP TCF3 TGFBR2 TLR1 TNFRSF10A TNFRSF1A TNFSF10 TOP1 TRADD TRIB3 TRIO TTR TYK2 UBE2K UBTF VDR VTN YWHAQ YY1
Column: pone.0058895.s008.doc-0-Name
Caption: **Table S3**  Results of gene prioritization: the top ranked candidate genes prioritized for NAFLD. (DOC)  Click here for additional data file

Genes (228): A2M ABCB7 ABCD1 ACACA ACSM3 ACTB ADH5 ADIPOQ ADIPOR1 ADIPOR2 ALDH2 ALLC ALPP AMACR APOA1 APOB APOE AQP9 ASS1 AVP BAX BCL2 BCL2L1 BECN1 BHMT BRD2 BRF1 BTD C3 CA1 CA2 CA3 CA4 CASP3 CAT CCL2 CCL4 CCR2 CD14 CD27 CD34 CD40 CD40LG CD46 CD68 CD79A CD80 CD86 CDH1 CFD CNR1 CNR2 COL1A2 CPT1A CSF1 CTSB CYP2B6 CYP2E1 DDIT3 DGAT1 E2F1 EGR1 ELANE EPOR ESD FAAH FABP1 FANCA FAS FASN FOXO1 FTH1 GAPDH GC GCGR GCK GGT1 GK GLB1 GNRH1 GOT1 GOT2 GPAM GPT GSTA1 GSTK1 GTF2A1L HADHB HAMP HBE1 HEXB HGF HHEX HIF1A HMGCL HMGCR HMOX1 HPGDS HSBP1 HSP90AA1 HSPA1B HSPA5 HYCC1 IBSP ICAM1 IFNB1 IFNG IGF1R IGF2 IGF2R IL10 IL10RB IL13 IL18 IL1A IL1RN IL22 IL3 IL4 IL6 INS INSIG1 INSR IRF3 IRF7 ISYNA1 JUN KLK6 KRT1 KRT12 KRT18 KRT19 KRT32 LBP LDLR LEP LIFR LPIN1 LPL LPO LY96 MAPK1 MAPK14 MAPK3 MAPK8 MCAT MDH2 MET MIP MMP13 MMP2 MMP9 MT1B MYD88 NFKB1 NOS2 NOS3 NOVA2 NR1I3 PADI1 PC PCNA PCSK9 PER1 PIK3CA PIK3R3 PLA2G2A PLA2G4A PLA2G6 PLG PNPLA3 PPARA PPARG PPIG PRKAA1 PRL PSIP1 PSMB8 PSMB9 PTEN PTGS2 QPCT RARA RELA RPS6KA1 RXRA S1PR1 SCAP SCD SELPLG SERBP1 SERPINA1 SERPINA7 SERPINH1 SIRT1 SLC26A3 SLC27A2 SMAD3 SMAD7 SOD1 SOD2 SPNS1 SPP1 SREBF1 SREBF2 SST ST6GAL1 STAT3 TAP1 TBP TFG TG TGFB1 TICAM1 TIMP1 TJP1 TLR4 TNF TNFRSF1A TNFRSF1B TP53 TRH TXN UBD UCK2 UGT1A1 UGT1A9 WAS
Column: pone.0058895.s006.doc-0-Human_Symbol
Caption: **Table S1**  Genes terms identified in 823 published abstracts by the PESCADOR platform (Platform for Exploration of Significant Concepts Associated to co-Occurrence Relationships) with the query “alcoholic AND (steatosis OR fatty liver) NOT (non or nonalcoholic)” for AFLD. (DOC)  Click here for additional data file

Genes (183): ABCD2 ACTG1 ACTN1 AKT1 AKT2 ALB APAF1 ARAF ATF2 ATM BAK1 BCAP31 BID BIRC2 BRAF C1S CAD CALR CAPZA1 CASP1 CASP10 CASP6 CASP7 CASP8 CCT8 CDC37 CDK4 CEBPB CEBPG CETP CFH CFLAR COL1A1 COL7A1 CREB1 CREBBP CRKL CSK CTBP1 DNAJA3 EEF1A1 EFEMP1 EGFR ELANE ENO1 EP300 EPAS1 EPO ERBB2 ERBB3 ESR1 ESRRA ETS1 F12 F7 F9 FADD FLNA FLNB FN1 FOS FYN GHR GLUD1 GRN HNF4A HRAS HSP90AB1 HSP90B1 HSPA8 HSPA9 HSPD1 IFNGR2 IGF1 IKBKB IL10RA IL1B IL1R1 IL2RG IL4R IL6R IL6ST IQGAP1 IRAK2 IRAK3 IRS1 ITGAL JAK1 JUNB KHDRBS1 KLF11 KRAS KRT10 LAMA5 LIF LRP1 LTBR M6PR MAP2K1 MAP3K3 MAP3K5 MAP3K8 MAPK10 MAPK11 MAPK12 MAPK13 MAPK9 MAPKAPK2 MAPKAPK5 MCL1 MCMBP MMP3 MPO MSH6 MYC NCOA1 NCOA2 NCOA3 NDUFS1 NFKB2 NFKBIA NFKBIB NHERF1 NLK NPM1 NR1H3 NR1H4 NR1I2 NR3C1 NR4A1 NR4A2 P4HB PDGFRB PFKL PGR PHB1 PIK3R1 PIK3R2 PPP5C PRKCD PRKCSH PSEN1 PTPN11 PTPRC RAF1 RARB RARG RB1 REL RELB RIPK1 RPS6KA5 RUNX1 RUVBL1 RXRG SEL1L SERPINB2 SERPINC1 SERPINE1 SERPING1 SMAD2 SMAD4 SNX17 SOCS3 SORL1 SP1 STAT1 STAT5A STAT5B STAT6 STK11 TAB2 TGFBR2 THRA TLR2 TNFRSF10A TNFRSF10B TOP1 TRADD UBTF VAV1 VDR YY1
Column: pone.0058895.s009.doc-0-Gene
Caption: **Table S4**  Results of gene prioritization: the top ranked candidate genes prioritized for AFLD. (DOC)  Click here for additional data file

Genes (186): ABCD2 ACTG1 ACTN1 AKT1 AKT2 ALB APAF1 ARAF ATF2 ATM BAK1 BCAP31 BID BIRC2 BRAF C1S CAD CALR CAPZA1 CASP1 CASP10 CASP6 CASP7 CASP8 CCL5 CCT8 CDC37 CDK4 CEBPB CEBPG CETP CFH CFLAR COL1A1 COL7A1 CREB1 CREBBP CRKL CSK CTBP1 DNAJA3 EEF1A1 EFEMP1 EGFR ELANE ENO1 EP300 EPAS1 EPO ERBB2 ERBB3 ESR1 ESRRA ETS1 F12 F7 F9 FADD FLNA FLNB FN1 FOS FYN GHR GRN GTF2I HNF4A HRAS HSP90AB1 HSP90B1 HSPA8 HSPA9 HSPD1 IFNGR2 IGF1 IKBKB IL10RA IL1B IL1R1 IL2RG IL4R IL6R IL6ST IQGAP1 IRAK2 IRAK3 IRS1 ITGAL JAK1 JUNB KHDRBS1 KLF11 KRAS KRT10 LAMA5 LIF LRP1 LTBR LYN M6PR MAP2K1 MAP3K3 MAP3K5 MAP3K8 MAPK10 MAPK11 MAPK12 MAPK13 MAPK9 MAPKAPK2 MAPKAPK5 MCL1 MCMBP MMP3 MPO MSH6 MYC NCOA1 NCOA2 NCOA3 NDUFS1 NFKB2 NFKBIA NFKBIB NHERF1 NLK NPM1 NR1H3 NR1H4 NR1I2 NR3C1 NR4A1 NR4A2 P4HB PDGFRB PFKL PGR PHB1 PIK3R1 PIK3R2 PPP5C PRKCD PRKCSH PRKDC PSEN1 PTPN11 PTPRC RAF1 RARB RARG RB1 REL RELB RIPK1 RPS6KA5 RUNX1 RUVBL1 RXRG SEL1L SERPINB2 SERPINC1 SERPINE1 SERPING1 SMAD2 SMAD4 SNX17 SOCS3 SORL1 SP1 STAT1 STAT5A STAT5B STAT6 STK11 TAB2 TGFBR2 THRA TLR2 TNFRSF10A TNFRSF10B TOP1 TRADD UBTF VAV1 VDR YY1
Column: pone.0058895.s009.doc-0-Name
Caption: **Table S4**  Results of gene prioritization: the top ranked candidate genes prioritized for AFLD. (DOC)  Click here for additional data file

Genes (311): ABCA1 ABCB1 ABCC1 ABCC2 ABCC3 ABCG2 ABR ACACA ACCS ACE ACHE ACSL1 ADIPOQ ADIPOR1 ADIPOR2 AHR AHSG AIFM1 AKR1B1 AKT1 AKT2 ALDH1A1 ALK ALMS1 ALOX5 ALPP AMACR ANGPTL3 APOA5 APOB APOBR APOC3 APOE AR ATF4 ATF6 ATP1A1 B4GALNT2 BAX BCL2 BCR BDNF BGLAP BIRC3 BLMH BRD2 C5 CALM1 CALR CASP1 CASP2 CASP3 CASP8 CAT CCL2 CCL4 CCN2 CCR2 CD14 CD36 CD40LG CD46 CD68 CD79A CDC42 CDH9 CDIPT CDKN1A CFB CFD CHI3L1 CHRD CLDN1 CLOCK CMKLR1 CORIN CPT1A CREB1 CREB3L3 CRP CSF2 CSF3 CXCL10 CXCL8 CXCR1 CYCS CYP19A1 CYP1A2 CYP2E1 CYREN DBP DDC DGAT2 DLC1 DPP4 DST E2F1 EDN1 EGFR ELOVL6 EPHB2 ESR1 ETFA F2R F8 FABP1 FAS FASLG FASN FBP1 FGF21 FOS FOXA1 FOXA2 FOXP3 G6PC1 GC GCG GCK GCKR GCLC GGT1 GHR GHRL GHSR GLI2 GLP1R GOT1 GOT2 GPAM GPT GSTA1 GSTM1 GSTP1 GSTT1 HAMP HBA1 HBB HCCS HDAC3 HFE HMGB1 HMGCR HMOX1 HP HPGDS HR HSP90B1 HSPA5 HYCC1 ICAM1 IDE IGF1 IKBKB IL10 IL17A IL18 IL1A IL1RN IL21 IL23A IL3 IL4 IL6 IL7 INS INSR IRS1 IRS2 ITSN2 JAK2 JUN KLF6 KLK15 KRT18 KRT19 KRT7 LAMA1 LDLR LEP LEPR LIF LMF1 LPO LTF MAP3K11 MAP3K5 MAPK14 MAPK8 MAT1A MAVS MET MLXIPL MMP1 MMP9 MOGAT1 MOGAT2 MOGAT3 MPO MSR1 MTHFR MTOR MTTP MYD88 NCAN NDUFB3 NELFCD NFE2L2 NFKB1 NGF NLRP3 NLRP6 NOS1 NOS2 NOS3 NOVA2 NR1H4 NR1I2 NR3C1 NRF1 NUCB2 OCLN OLR1 OSM PANX1 PCK1 PCNA PCSK9 PEMT PER1 PGR PIK3CA PIK3R2 PKLR PLA2G10 PLA2G4A PLA2G7 PLIN2 PLIN3 PNO1 PNPLA2 PNPLA3 PON1 PPARA PPARG PPP1R3B PRKAA1 PSMA7 PTCHD3 PTEN PTGS2 PTMS PTPN1 RAC1 RAPGEF5 RBP4 RELA RETN RGN RIPK3 RPTOR SCD SERPINA1 SERPINA12 SERPINE1 SHBG SIRT1 SLC27A2 SLC27A4 SLC6A4 SMAD2 SMPD1 SOD1 SOD2 SP1 SPP1 SQSTM1 SREBF1 SREBF2 STAT3 STAT6 TAP1 TBCE TCF4 TES TF TFAM TFB1M TFB2M TG TGFB1 TGM2 THRA TIMP1 TIMP3 TLR2 TLR4 TLR9 TNF TNFRSF10B TNFRSF1B TP53 TSPAN31 UCK2 UCP1 UCP2 UGCG VIM XBP1 XPO1 ZNF267
Column: pone.0058895.s007.doc-0-Human_Symbol
Caption: **Table S2**  Genes terms identified in 868 published abstracts by the PESCADOR platform (Platform for Exploration of Significant Concepts Associated to co-Occurrence Relationships) with the query “nonalcoholic OR non-alcoholic) AND (fatty liver OR steatosis)” for NAFLD.(DOC)  Click here for additional data file

Paper: PMC3596348
